Source: Rummagene, which extracts columns of genes from supplementary tables. Genes are given as human symbols even where the study used another organism, and not in the table's order.

Genes (9): GAPDH, IRAK4, NFKB1, TLR1, TLR2, TLR4, TLR7, TLR8, TRAF6
Column: ijms-23-06733.nxml--Genes
Caption: at least three times. The primer was designed according to our previous study [14] (**Table 1**)  Primers used for the analysis of mRNA expression by RT-PCRNF-kBTLR1TLR2TLR4TLR7TLR8NF-κB p65IκBMyD88IRAK4TRAF6TAK1GAPDH

Paper: PMC9224536
